Paper: PMC12246618 (part 2 of 2)
Source: Rummagene, which extracts columns of genes from supplementary tables. Genes are given as human symbols even where the study used another organism, and not in the table's order.

Column: mmc13.xlsx-Sheet1-Unnamed_1
Genes (704): AARS2 AARSD1 ABCE1 ABCF1 ACLY ACTA1 ACTG1 ACTN4 ADAT3 ADCY6 ADRM1 AEN AFG2A AGAP3 AGPAT1 AGRN AKAP12 AKAP8 AKAP8L AKT1 ALDH1B1 ALDH1L2 ALG11 ALG9 ALYREF ANP32A ANP32B ANXA2 AP2A2 AP3D1 APOD ARF1 ARFGAP1 ARHGAP17 ARHGDIA ARHGEF2 ARL10 ARL4A ARL4C ARMC6 ASPM ASXL1 ATP13A1 ATP1B3 ATP2A2 ATP6V0A2 AURKA B3GALT6 BCL2L11 BCL7A BLMH BNC1 BRD4 BRD9 BSG BUB1 BUB1B BYSL BZW2 C19orf12 C19orf47 CALR CANT1 CARHSP1 CARM1 CARS1 CASK CASP2 CAVIN1 CBX8 CCDC124 CCDC137 CCDC86 CCNB1 CCNB2 CCT2 CCT5 CD151 CD276 CDC20 CDC37 CDC45 CDC6 CDH1 CDK1 CDK6 CELF3 CELF5 CENPE CENPF CENPH CENPK CENPM CEP55 CEP72 CFL1 CHAF1A CHD7 CHEK1 CHMP7 CHTF18 CIP2A CKAP2 CKAP4 CKAP5 CLPTM1L CNN1 CNN2 CNOT3 COL6A1 COTL1 CPSF1 CPSF6 CRELD2 CRK CRKL CRNN CSE1L CSNK1A1 CSNK1E CSTF3 CTDP1 CTNND1 CTU1 CYB5R3 DAPK3 DAZAP1 DBN1 DCAF7 DCPS DDX41 DDX49 DEPDC1B DFFB DGCR8 DHFR DHX16 DHX30 DHX37 DHX9 DIAPH1 DIDO1 DLGAP5 DNMT1 DNMT3B DOCK6 DOLPP1 DPP3 DPP9 DPYSL2 DPYSL5 DTD1 DTL DUS3L DUSP9 DYNC1LI1 EARS2 EDC3 EDC4 EEF1A2 EEF2 EEFSEC EGLN2 EHD2 EHD4 EHMT1 EHMT2 EIF3B EIF4A1 EIF4A3 EIF4EBP1 EIF4G2 EIF4H ELAVL1 ELAVL3 ELAVL4 ENDOG ENO1 ERCC6L ERGIC1 ESPL1 ESS2 EWSR1 EXD3 EXO1 EXOC7 EZH2 FANCA FANCD2 FANCI FARSA FASN FBL FBXO17 FBXO5 FERMT2 FHL2 FKBP7 FKBP9 FLNA FN1 FSCN1 FSD1 FTSJ1 FUS FXR2 GANAB GAPDH GAS2 GATAD2A GEMIN4 GGT7 GINS1 GIPC1 GNB2 GNE GNPNAT1 GPR161 GPSM1 GRAMD1A GRWD1 GSK3A GSK3B GSPT2 GSTCD GTF2E2 GTF2H4 GTF2I GTSE1 GYS1 H1-10 H1-4 H1-5 H2AZ1 H2BC13 H2BC14 H4C11 H4C13 H4C5 H4C6 HAGHL HARS1 HAUS6 HDAC2 HDHD5 HECW2 HIC1 HIC2 HIP1 HIP1R HMGA1 HMGB2 HMGB3 HMGXB4 HNRNPA0 HNRNPA1 HNRNPA1L2 HNRNPA2B1 HNRNPA3 HNRNPAB HNRNPD HNRNPDL HNRNPH1 HNRNPL HNRNPM HNRNPR HNRNPUL1 HOOK3 HRAS HSP90AB1 HSP90B1 HSPA12A HSPA5 HSPA6 HSPBP1 HUNK HYOU1 ICAM1 IDH1 IGF2BP1 IGF2BP2 IGF2BP3 IGHMBP2 IGSF3 IL1RAP ILF3 IMPDH1 INCENP INF2 INTS1 INTS15 INTS4 IP6K1 IPO4 IQGAP3 IRF2BP1 IRGQ ISG20 ISYNA1 ITGA1 ITGA3 JMJD6 JPT1 KBTBD2 KCTD5 KHDRBS3 KHNYN KHSRP KIF11 KIF14 KIF15 KIF18B KIF20A KIF23 KIF2C KIF4A KIFC1 KPNA2 KRT18 L1CAM L1TD1 LAMB1 LARP1B LBR LDHA LEMD2 LENG9 LETM1 LGALS3 LIG1 LIMA1 LIMD1 LMNA LMNB1 LMNB2 LONP1 LPCAT1 LRRC59 LSM11 LSM7 MAD1L1 MAD2L1 MANF MAP1S MAP2K3 MAP3K4 MARCKSL1 MARK2 MARK3 MAZ MBD3 MCAM MCM10 MCM4 MCM5 MCM7 MDH2 MDM2 MED15 MED16 METTL3 MEX3A MEX3B MEX3D MGAT2 MICAL3 MICALL1 MICALL2 MID1 MIF MKI67 MLPH MOGS MORC2 MOSPD3 MPRIP MRM3 MRPS18A MRPS2 MTA2 MYADM MYO1B MYO1D MYO5A MYO9B NACC1 NANOS1 NAP1L4 NCAPG NCAPG2 NCAPH NCLN NDC80 NDRG1 NEIL3 NES NF2 NIBAN2 NKIRAS2 NLE1 NME1-NME2 NOC2L NOCT NONO NOVA1 NOVA2 NRM NSD1 NSD2 NSUN5 NSUN7 NT5DC2 NUP88 NUP93 NUSAP1 NXN OBSL1 ODF2 OIP5 P4HB PAFAH1B3 PAK4 PAPSS1 PARVA PATZ1 PCBP3 PCBP4 PCDHGA9 PCIF1 PDIA4 PDLIM1 PDLIM7 PEG10 PELO PEMT PES1 PFAS PFDN2 PFKL PGK1 PHC2 PHLDB1 PHRF1 PIGS PITPNB PIWIL2 PKMYT1 PLCB3 PLD6 PLK1 PLOD1 PLOD3 PMM2 POC1A PODXL2 POGLUT2 POLA2 POLD1 POLDIP3 POLE POLQ POLR2E POLR3D POLRMT POP1 PPAN-P2RY11 PPFIBP1 PPIL2 PPM1F PPME1 PPP2R1A PPP2R2A PPP2R5D PPP4R1 PRC1 PREP PRKCSH PRMT1 PRPF31 PRSS23 PSMD3 PTBP1 PTDSS2 PTGFRN PTOV1 PTPN1 PUM3 PUS7 PXN PYCR1 QSOX2 R3HCC1 RAB11B RAB15 RAB33A RAB3D RAC1 RACGAP1 RACK1 RAD51 RAD54L RAI14 RALY RANBP1 RANBP3 RANGAP1 RAVER1 RBFOX2 RBL1 RBM10 RBM12 RBM14 RBM15B RBM23 RBM4 RBM42 RCC1 RCE1 RECQL4 REPIN1 REXO1 RFC3 RFX1 RHOT2 RIPOR1 RNASE10 RNASEH2A RNF10 RNF126 RNF26 RP9 RPL21 RPP25 RPS2 RPTOR RRM1 RRM2 RTEL1 RTN4RL2 RUSF1 RUVBL2 SACK1D SACK1G SAFB SALL4 SAMD14 SAMD4A SARS2 SBF1 SBNO2 SCARB2 SEC23B SEC61A1 SEPTIN5 SEPTIN9 SERPINH1 SF1 SF3A2 SF3B3 SF3B4 SFPQ SFSWAP SFXN1 SFXN3 SGTA SH3GL1 SH3PXD2B SHPK SIX4 SLC12A9 SLC16A3 SLC25A1 SLC25A15 SLC25A6 SLC27A3 SLC27A4 SLC5A6 SLC75A1 SMARCA4 SMARCD1 SMARCE1 SMC4 SMOC2 SNAI1 SND1 SNRNP35 SNRNP70 SNRPA SNRPD3 SNX27 SPAG5 SPTBN2 SQLE SRM SRMS SRRM3 SRSF1 SSRP1 STIP1 STK10 STRN4 SURF4 SYNCRIP TACC2 TACC3 TAGLN TAGLN2 TALDO1 TBCD TCERG1 TDRD3 TENT4A TERT TEX10 TFIP11 THOP1 TIMM13 TIMM22 TK1 TLCD3A TMEM131L TMEM161A TMEM63B TMPO TOP2A TOP3B TP53I11 TPI1 TPM4 TPX2 TRA2B TRIM24 TRIM27 TRIM28 TRIM71 TRIO TRIP13 TRMT5 TSR1 TTK TTLL12 TUBA1B TUBB TUBB2A TUBB6 TXNDC5 TYMS U2AF2 UACA UBA1 UBE2C UBE2L3 UBE2S UBE2V1 UBFD1 UGDH UGGT1 UHRF1 UHRF2 URM1 USP22 USP24 USP42 UTP20 VARS1 VCP VKORC1 VPS16 VPS37B WDR1 WDR18 WDR46 WDR5 WDR54 WDR62 WIZ WRAP53 XAB2 XPNPEP1 YBX1 YES1 YTHDF1 ZBTB12 ZC3H3 ZC3HAV1L ZC3HC1 ZCCHC24 ZCCHC3 ZEB1 ZEB2 ZFP64 ZFPM1 ZFR2 ZIC1 ZNF408 ZNF473 ZNF526 ZNF574 ZNF579 ZNF628 ZNF668 ZNF74 ZNF784 ZYX

Column: mmc16.xlsx-Supplementary_Table_11-Unnamed_4
Genes (1476): AACS AAK1 AASDHPPT ABCB7 ABHD2 ABI2 ABLIM1 ACP3 ACSM2A ACSM2B ACTB ACTR2 ACTRT3 ACVR1B ACVR2B ACVRL1 ADAM19 ADCYAP1R1 ADD2 ADGRD2 ADGRF1 ADGRG1 ADGRL2 AEN AFF2 AFG2A AGO2 AGO3 AGPAT4 AHCYL2 AIDA AIFM2 AKAP11 AKAP5 AKT3 ALDH1A3 ALG9 ALOX15 AMD1 AMER1 ANGEL1 ANK1 ANKLE1 ANKMY1 ANKRD13A ANKRD13B ANKRD18A ANKRD23 ANKRD33B ANKRD42 ANKRD45 ANKRD52 ANKS4B ANP32B ANTXR1 AOPEP AP2M1 AP3S2 APH1A APLN APOL4 APOL6 AQR AR ARHGAP1 ARHGAP15 ARHGAP18 ARHGDIA ARHGEF19 ARHGEF6 ARID3A ARL6IP1 ARL8A ARL9 ARMC10 ARMCX6 ARMH3 ARPC1B ARPC3 ARPIN-AP3S2 ARPP19 ARSJ ARSK ASCL2 ASGR1 ASPH ASXL1 ATG7 ATG9A ATM ATP10D ATP1A1 ATP1B3 ATP1B4 ATP2A3 ATP2B4 ATP9A ATXN1L ATXN2 ATXN7L3 ATXN7L3B AZIN1 B3GALNT1 B3GALNT2 B3GALT5 B3GNT2 B4GALNT4 BACE2 BACH1 BAG2 BAG5 BAHD1 BAK1 BASP1 BAZ2A BBC3 BCAT1 BCL2L13 BCL2L14 BCL2L2-PABPN1 BCL3 BCL7A BCL9L BGN BHLHE40 BICDL1 BICRAL BKGD BLOC1S5 BMP2 BMPR1A BNC2 BRIX1 BRSK1 BTF3L4 BTG2 BTLA C11orf58 C14orf180 C15orf61 C19orf12 C19orf47 C19orf53 C1D C1orf216 C1orf52 C3orf80 C8A CABP4 CACNA1C CACNA2D2 CACNB1 CACNG2 CACNG8 CACUL1 CALN1 CALR CAMKK2 CAMKV CAMSAP1 CAMSAP2 CAND1 CAPN15 CAPZB CARM1 CASKIN1 CASP1 CASTOR2 CAV1 CBFA2T3 CBLL1 CBS CBX4 CCDC184 CCDC50 CCDC6 CCDC71L CCDC85C CCL11 CCL22 CCND2 CCND3 CCNQ CCNT1 CCNY CCSAP CD109 CD164 CD28 CD300E CD44 CDC42BPA CDC6 CDH6 CDK14 CDK2 CDK6 CDKL2 CDKN1A CELF1 CEMIP2 CENPA CENPK CENPL CEP128 CEP97 CERK CERS6 CERT1 CES2 CHAC1 CHAF1B CHMP3 CHRDL1 CHRM3 CHRNE CHST12 CHSY1 CIITA CILP2 CITED4 CKAP2 CLASP1 CLDN11 CLEC4D CLIC5 CLIC6 CLMN CLPB CLTC CMKLR1 CMTM4 CNBP CNKSR3 CNNM3 CNNM4 CNOT6L COA4 COL14A1 COL1A2 COL27A1 COMMD5 COPS7B CORO1C COX6A1 COX6B1 COXFA4L3 CPA4 CPAP CPEB2 CPXM2 CRAMP1 CREB3L2 CRTAP CRY2 CSNK1E CSRP3 CST9 CSTF2 CTBP1 CTC1 CTDNEP1 CTDSPL CXCL16 CXXC5 CYB561 CYB561A3 CYB5R4 CYBB CYLD CYP11A1 CYP20A1 CYP27C1 CYP2B6 CYP2W1 CYP4A11 CYP4A22 CYP4F11 CYP51A1 CYRIB DAAM2 DAB2 DAZAP2 DBT DCAF5 DCX DDA1 DDN DDO DDR2 DDX19B DDX39B DDX42 DDX53 DERL2 DFFA DGKD DHODH DHX33 DIRAS2 DIS3L DLC1 DLGAP3 DLX2 DLX6 DMAC2L DMRT2 DMRTB1 DNAAF10 DNAJA1 DNAJB9 DNAJC10 DNAJC24 DNAJC30 DNAL1 DNLZ DOCK4 DPF2 DPH3 DPM2 DPY19L3 DPY19L4 DSN1 DSTN DSTYK DTHD1 DUSP19 DUSP22 DUSP28 DUSP7 DUSP9 DVL3 DYM DYNC2LI1 DYNLL2 E2F2 EDEM3 EED EEF1AKMT2 EFCAB14 EFHC1 EHD3 EIF2AK2 EIF4E3 EIF5A2 EIF5AL1 ELK1 EML6 EMP1 EMP2 ENAH ENO4 ENTPD7 ENTREP3 EPHA2 EPHA7 EPHX2 EPN1 EPX ERBB2 ERC1 ERGIC2 ERRFI1 ESR1 ESYT2 ETF1 ETFDH ETV6 EXT2 EYA3 F2R FADS1 FADS3 FADS6 FAHD1 FAHD2A FAM107A FAM151B FAM168B FAM199X FAM204A FAM217B FAM9C FANCC FAXC FBXO2 FBXO44 FBXO45 FEM1A FEM1B FGD6 FGF5 FGFR1OP2 FHIP1A FHL2 FITM2 FKBP15 FKBP5 FLG2 FLOT1 FLVCR1 FNBP4 FNDC3B FOXC1 FOXK1 FOXR2 FRS2 FSTL4 FTSJ3 FURIN FXR2 FYRD1 FZD2 FZD6 FZD7 G3BP1 G3BP2 GABPA GABPB1 GABRA1 GABRA5 GALC GALNT10 GALNT17 GALNT8 GAP43 GAPVD1 GATA2 GATA6 GATAD2B GBA2 GBP4 GCC1 GCK GDE1 GDF11 GDF6 GDPD5 GFPT1 GFRAL GGA1 GGA2 GIGYF1 GJD3 GLA GLG1 GLI4 GLO1 GLRA3 GMEB1 GNAS GNG12 GNG5 GOLGA5 GOLGA7 GP2 GPBP1 GPD1 GPN2 GPR173 GPR176 GPR180 GPR78 GRAP2 GRID1 GRIK3 GRIN2B GRIN2D GRK2 GRSF1 GRWD1 GSK3B GTF2A1 GTF2H5 GTF2IRD2 GTF3C4 GTPBP1 GTPBP10 GUF1 GXYLT2 H1-4 H2AC11 H2AC12 H2AC18 H2AC19 H2AC20 H2AC7 H2AC8 H2AZ1 H2BC21 H2BC26 H3-4 H3C10 H3C14 H3C15 H3C2 HACD4 HACE1 HCFC1 HDDC2 HDGF HDGFL3 HDIP1 HDLBP HEMK1 HHIPL1 HIBADH HIC2 HIF1A HINT1 HIP1 HIRIP3 HLA-B HLCS HLTF HMGB1 HMGN5 HMOX1 HNRNPA1 HNRNPA1L2 HNRNPF HNRNPR HOXA11 HOXA13 HOXC6 HOXD10 HOXD9 HP1BP3 HRK HRNR HS6ST3 HSD11B1L HSD17B12 HSD3B1 HSP90AA1 HSP90AB1 HSPA1B HSPA5 ICE2 ICOSLG ID4 IFI44L IFITM1 IFNLR1 IFT46 IGDCC4 IGF1R IGSF9 IKBKG IKZF3 IL17REL IL2RA IL2RB ILK IMP4 INAVA INCENP ING5 INMT INO80D INSIG1 IP6K1 IPCEF1 IPO11 IPO9 IRF4 IRGQ ISG20L2 ITGA11 ITGA2 ITPKC ITPR2 KANSL1L KBTBD2 KCNC3 KCNE3 KCNH1 KCNJ12 KCNJ6 KCNK10 KCNK3 KCNK6 KCNMB4 KCNQ3 KCNQ5 KCTD10 KCTD12 KCTD15 KDM5B KDM7A KHDC4 KHSRP KIAA0319 KIAA1143 KIAA1191 KIAA1549L KIAA1614 KIF1B KIF1C KIF3B KIFC2 KIRREL1 KLF16 KLF2 KLF8 KLHDC8A KLHDC8B KLHL12 KLHL15 KLHL21 KLHL28 KLHL3 KLHL38 KLHL4 KLHL5 KLHL8 KLK2 KMT2A KMT2D KPNA3 KPNA5 KPNA6 KREMEN1 KRT222 KRT80 KRTAP5-9 KSR2 LAMC1 LAPTM4B LAT2 LCOR LDB1 LDHD LDLRAD4 LETMD1 LGALS3BP LHFPL2 LHFPL5 LIMD1 LIMD2 LLGL1 LLPH LMBR1L LMTK2 LONRF3 LPCAT3 LRATD2 LRIG2 LRRC20 LRRC47 LRRC58 LRRC75A LRRD1 LRTOMT LSAMP LSG1 LSM3 LTBP2 LTF LUZP1 LY6E LY6H LY6K LYRM4 LYSET M6PR MAFF MAG MAGI3 MAK16 MAMLD1 MAN1A2 MAN2A2 MANEAL MAP2K1 MAP2K7 MAP3K2 MAP3K20 MAP3K3 MAP3K9 MAP7D1 MAPK14 MAPK6 MAPK8IP3 MARCKSL1 MAX MAZ MBOAT1 MCFD2 MCM9 MCOLN3 MCRIP1 MDFI MDM4 MEAF6 MED12L MED21 MED28 MED4 MEI1 MEN1 METAP2 METRNL METTL14 METTL21A MFAP3 MFN2 MFRP MGAT5 MGRN1 MICAL2 MICOS10 MICOS10-NBL1 MID1IP1 MIDEAS MIDN MIEF1 MIMS1 MINDY2 MINK1 MITF MKKS MKNK2 MLF2 MLLT1 MLXIP MMAB MMGT1 MMP13 MMP14 MNT MPLKIP MPPE1 MRPL17 MRPL18 MRPL52 MRPS14 MRRF MSH6 MSN MT1A MTA3 MTAP MTHFSD MTMR6 MTPAP MUC20 MXRA7 MYH2 MYL12A MYLK3 MYO1C MYO5A MYO9B MZT1 NAA50 NACC1 NAGK NALF2 NANOGNB NASP NAT9 NAV1 NAV2 NBL1 NCAPG2 NCBP3 NCOA2 NCOR2 NDOR1 NDST1 NDUFA2 NDUFAF6 NDUFC2-KCTD14 NEDD9 NEK7 NEMP1 NFAM1 NFIB NFIC NFIX NFX1 NGFR NID1 NIF3L1 NINJ1 NKIRAS2 NKPD1 NKX2-2 NLGN4X NLRP6 NLRP9 NMNAT2 NNT NOL9 NOMO1 NONO NOTCH2 NPEPPS NPHP3 NPTX1 NPTX2 NPTXR NR1D2 NR3C1 NRBP1 NRG4 NSD1 NSUN3 NT5C2 NUCKS1 NUDT3 NUFIP2 NUMBL NUP210 NUP35 NUP42 NUP85 OAS2 OBI1 ODF4 ODR4 OGT ONECUT3 OPA3 OPCML OR1L8 OTUB1 OTUD4 OTUD5 P2RY2 P3H2 PABPN1 PABPN1L PADI1 PAGR1 PAIP2B PAK3 PAK4 PALD1 PALLD PALM PAN2 PANK3 PAQR3 PAQR7 PARD3B PATE2 PAX2 PCARE PCGF3 PCNP PCSK2 PCSK4 PCSK9 PCYOX1 PDCD4 PDE4A PDE4DIP PDE6D PDHB PDIK1L PDPR PDZD8 PEG10 PELO PER1 PET117 PEX16 PFKFB3 PFKM PFN2 PGAM4 PGAP4 PGM2L1 PGPEP1 PHB2 PHC1 PHF12 PHF19 PHF20L1 PHF7 PHYKPL PIANP PIGO PIGP PIM2 PIP4K2A PIP4P2 PIP5K1C PKD1 PKIA PKP1 PLA2G2C PLA2G4D PLCXD3 PLEC PLEKHA1 PLEKHG2 PLEKHG4B PLIN3 PLP1 PLXDC2 PLXNA2 PMAIP1 PMEPA1 PMPCA PNKD PNPLA6 PNRC1 POFUT4 POGZ POLA2 POLDIP2 POLR1F POLR2E POLR2J3 POLR3K POMGNT1 POU2F2 POU5F1 POU6F1 PPARA PPIC PPM1A PPM1F PPP1CB PPP1R11 PPP1R14C PPP1R15A PPP1R15B PPP1R9B PPP2CA PPP2R5D PPP3R1 PPP6R1 PRELP PRICKLE1 PRKAA1 PRKAR2A PRMT7 PRNP PRPF4 PRPF6 PRR13 PRR29 PRR3 PRRC2A PRRC2B PRRT2 PRSS16 PRSS38 PSMB5 PSME3 PTBP1 PTCHD3 PTDSS2 PTGES2 PTGR2 PTMA PTPRB PTPRF PURB PYGO1 PYURF QRSL1 QSER1 QSOX1 QSOX2 QTMAN QTRT1 RAB11FIP1 RAB15 RAB2A RAB3B RAB3IP RAB40B RAB5B RAB6C RAB7A RABGAP1L RABGEF1 RABL2A RABL2B RAI1 RALGAPB RALY RAP1A RAPGEF1 RASSF4 RB1 RBBP4 RBM12B RBM28 RBM33 RBM41 RBMS1 RBMXL1 RBPJL RBSN RCBTB1 RCE1 RDH11 RDX REEP2 REEP5 REL REPS2 REXO1 REXO2 RFT1 RGS11 RHEBL1 RHOQ RHOXF2B RIC8A RICTOR RIMOC1 RNASEK RNF103-CHMP3 RNF11 RNF111 RNF115 RNF121 RNF128 RNF141 RNF144B RNF145 RNF146 RNF150 RNF19B RNF213 RNF4 RNLS RNPS1 ROBO4 RPF2 RPL18A RPL28 RPL36 RPP25 RPRD2 RPS17 RPS3 RPS6KA1 RPS6KA3 RPS6KA4 RPS9 RRAGC RREB1 RRM2 RRP36 RRS1 RSL24D1 RSRP1 RTL8A RTN4R RTTN RUNX1 RUNX3 RUSF1 RXFP4 RXRB S1PR3 SAA1 SACK1F SAMD12 SAMD4B SAMD7 SAR1A SBK1 SCAMP2 SCAMP4 SCD SCD5 SCN1A SCN1B SCN8A SCO1 SCRT1 SDK1 SDK2 SEC14L5 SEC23B SEC24A SECTM1 SELENOI SELENON SEMA4G SEMA5A SERBP1 SERPINA4 SERTAD4 SESTD1 SETD1B SETD5 SF3B3 SFMBT2 SFT2D2 SGCD SGMS2 SGTB SH3PXD2A SH3PXD2B SH3RF1 SHANK2 SHISAL1 SHLD1 SIN3A SIX3 SKIL SLAMF1 SLC10A7 SLC12A7 SLC16A10 SLC22A4 SLC22A6 SLC25A28 SLC25A36 SLC25A42 SLC25A45 SLC26A9 SLC29A1 SLC29A2 SLC2A13 SLC30A3 SLC30A5 SLC30A7 SLC35H1 SLC38A1 SLC39A1 SLC39A13 SLC4A1AP SLC67A2 SLC7A5 SLC9A8 SLCO3A1 SLCO4C1 SLFN12 SLPI SMAD1 SMAD5 SMCR8 SMIM18 SMKR1 SMOC1 SMPDL3B SNAP23 SNAPIN SND1 SNRPD3 SNX1 SNX17 SNX4 SNX9 SOBP SOCS6 SOD2 SORCS2 SOWAHA SOX11 SOX12 SOX4 SOX5 SP1 SPARC SPAST SPATA2 SPATA33 SPATA6 SPINDOC SPN SPOPL SRARP SRCAP SRD5A1 SREK1 SRGAP2 SRPRA SRSF1 SRSF2 SSTR3 ST7L STAMBP STAMBPL1 STARD3NL STARD8 STAT3 STEAP3 STEAP4 STING1 STMN1 STMN3 STOML1 STPG1 STRIP2 STX17 STX1B STX4 STX7 SUCLG2 SULT1B1 SUMO1 SURF6 SUSD5 SUSD6 SV2B SV2C SYNGAP1 SYNGR2 SYNJ2BP SYT2 SYT7 SYTL4 SZRD1 TAB3 TACR3 TADA2A TAF1D TAFA3 TAOK1 TAX1BP3 TBC1D10B TBC1D13 TBC1D22B TBC1D25 TBCEL TBL1XR1 TBL3 TBX18 TBX4 TCEANC2 TCF23 TDRKH TECPR2 TENM4 TENT4A TENT4B TERB2 TEX261 TEX9 TFDP1 TFDP2 TGFA TGFBI TGFBR2 TGIF2 TGOLN2 THBS1 THBS2 THRA THUMPD3 TIMM10 TIPE1 TJP3 TK1 TLE3 TLN2 TM4SF1 TM7SF3 TM9SF3 TM9SF4 TMBIM6 TMCO5A TMED10 TMED9 TMEM119 TMEM151B TMEM167A TMEM174 TMEM184A TMEM196 TMEM43 TMEM44 TMEM50A TMEM63A TMEM81 TMEM86A TMLHE TMOD2 TMOD3 TMPRSS5 TMSB4X TNFAIP1 TNFAIP3 TNFRSF10B TNFRSF13C TNFSF8 TNFSF9 TNRC6A TNRC6B TNS4 TOB2 TOMM20 TP53 TP53INP2 TPCN2 TPD52L3 TPI1 TPM3 TPM4 TRAF6 TRAF7 TRAFD1 TRIB1 TRIM28 TRIM44 TRIM65 TRIM72 TRIOBP TRMT10C TRMT9B TRUB2 TSC22D1 TSLP TSPAN11 TSPYL4 TSR1 TSTD2 TTF2 TTLL12 TTPAL TUBB2A TWSG1 TXLNA TXLNG TXNL4A TXNL4B TYRO3 TYW3 UBA1 UBA6 UBALD1 UBD UBE2J1 UBE2K UBE2Q1 UBE2QL1 UBE2Z UBN2 UBTF UBXN2B UCHL5 UCP2 UFM1 UHMK1 ULK1 UMPS UNC5B UPK3BL1 USB1 USP46 USP49 USP53 VANGL1 VANGL2 VAPA VAV3 VCAM1 VCL VCPIP1 VDAC2 VEGFA VHLL VKORC1 VMA21 VMA22 VN1R1 VPS39 VPS50 VSIR WAC WARS1 WDPCP WDR17 WDTC1 WNK1 WNT2B WNT9B WSCD2 XPNPEP3 XPOT XRCC2 YOD1 YWHAB YWHAE YWHAZ YY2 ZBTB18 ZBTB46 ZBTB47 ZBTB6 ZBTB7A ZBTB7B ZC3H12B ZC3H13 ZC3HAV1L ZDHHC20 ZDHHC21 ZFAND2B ZFHX2 ZFHX3 ZFP30 ZFP36L1 ZFX ZFYVE9 ZKSCAN2 ZMAT4 ZMIZ2 ZNF107 ZNF117 ZNF134 ZNF138 ZNF174 ZNF175 ZNF195 ZNF208 ZNF257 ZNF260 ZNF264 ZNF268 ZNF281 ZNF3 ZNF317 ZNF324B ZNF326 ZNF347 ZNF354B ZNF385A ZNF436 ZNF442 ZNF444 ZNF445 ZNF446 ZNF460 ZNF467 ZNF470 ZNF48 ZNF491 ZNF512B ZNF518B ZNF519 ZNF550 ZNF551 ZNF556 ZNF561 ZNF562 ZNF581 ZNF589 ZNF609 ZNF618 ZNF621 ZNF641 ZNF654 ZNF664 ZNF675 ZNF682 ZNF70 ZNF701 ZNF703 ZNF704 ZNF708 ZNF711 ZNF740 ZNF780A ZNF785 ZNF786 ZNF793 ZNF799 ZNF805 ZNF827 ZNF852 ZNF99 ZSCAN16 ZSCAN22 ZSWIM4

Column: mmc17.docx-0-Supplementary_Table_12_Primer_sequence_details
Genes (5): ATP5MC1 CALN1 GAPDH HNRNPA2B1 IGF2BP2
